Source: Rummagene, which extracts columns of genes from supplementary tables. Genes are given as human symbols even where the study used another organism, and not in the table's order.

Genes (13): ABI3, CD68, FERMT3, HLA-DRB1, HLA-DRB5, INPP5D, MS4A4A, MS4A6A, PLD4, RIN3, SPI1, TREM2, TYROBP
Column: 13024_2018_289_MOESM1_ESM.xlsx-Table_S4-Table_S4_AD_candidate_risk_genes_in_the_microglial_innate_immune_module
Caption: A subset of the Caucasian controls were utilized in the prior publication [**1**]  Table S1. Association Results with the Replication Controls. Table S2. Differential Gene Expression. Table S3. Microglial gene enriched co-expression network modules. Table S4. AD candidate risk genes in the microglial/innate immune module. (XLSX 28 kb)

Paper: PMC6190665
